Gene lists read by software from the paper's tables and supplementary files (Rummagene). Names were converted to human gene symbols, whatever the organism studied; row order is not kept.

Genes (8): EYA1, FOXN1, GATA3, GCM2, HOXA3, PAX1, PAX9, TBX1
Column: 72_EJ25-0069.nxml-Table_1-Full_gene_name

Paper: PMC12340248
